Paper: PMC7751338
Gene lists read by software from the paper's tables and supplementary files (Rummagene). Names were converted to human gene symbols, whatever the organism studied; row order is not kept.

Column: ol-21-02-12355.nxml--Genes
Caption: (data not shown). Among the 345 SNPs, 9 possessed strong regulatory potential (score ≤3; **Table I**)  List of prioritized putative regulatory single nucleotide polymorphismsSIK3PDGFRαEGFRBIRC5ERBB4CSF3RPVT1ESR1
Genes (6): SIK3, ERBB4, BIRC5, CSF3R, EGFR, ESR1
